Paper: PMC7263192
Gene lists read by software from the paper's tables and supplementary files (Rummagene). Names were converted to human gene symbols, whatever the organism studied; row order is not kept.

Column: supp_gr.260877.120_Supplemental_Table_S1.xlsx-S1_4_Motifs-Unnamed_1
Caption: Supplemental Material
Genes (98): AR, CDX2, CEBPB, CPEB1, CTCF, E2F1, EBF1, ELF1, ESR1, ESR2, FLI1, FOXA2, FOXB1, GATA6, GCM1, GLI2, GRHL1, HIC2, HINFP, HLF, HNF4A, HOXD9, HSF4, ID4, IRF4, IRX2, IRX5, ISL2, JUND, KLF12, LHX4, MAFB, MECOM, MEF2A, MEF2B, MEIS2, MESP1, MYBL1, MYF6, NEUROG2, NFATC2, NFIA, NFIL3, NFIX, NFKB1, NRF1, OLIG1, OTX1, PAX5, PHOX2B, POU3F4, POU5F1, PRDM1, PRDM4, PROX1, RFX4, RUNX3, RXRG, SETBP1, SMAD3, SMARCE1, SNAI2, SOX4, SPI1, STAT1, TBX21, TBX5, TCF3, TCF7, TEAD1, TERF2, TF, TFAP2A, TFCP2, THRA, TP53, TWIST2, USF2, VDR, VENTX, XBP1, YY1, ZBED1, ZBTB1, ZBTB12, ZBTB18, ZBTB3, ZBTB49, ZBTB7A, ZIC1, ZKSCAN3, ZNF143, ZNF202, ZNF232, ZNF263, ZNF354C, ZNF524, ZNF784
